Paper: PMC10568901
Gene lists read by software from the paper's tables and supplementary files (Rummagene). Names were converted to human gene symbols, whatever the organism studied; row order is not kept.

Column: 13148_2023_1577_MOESM5_ESM.xlsx-Supplementary_Table_4-Unnamed_1; 13148_2023_1577_MOESM6_ESM.xlsx-Supplementary_Table_5-Unnamed_3
Caption: For gene expression, we identified 7**5**  Additional file 5. Supplementary Table 4. List of transcripts significantly correlated with Grim-mAA at FDR < 0.1
Genes (546): AAGAB, ABCA13, ABCB6, ABCC1, ABCC3, ABHD2, ACO1, ACSS1, ACTL9, ACTN1, ADAM20, ADAM28, ADGRE1, ADH7, AHRR, AIF1, AIM2, AJAP1, AK2, AKR1B1, AKR1B10, AKR1B15, AKR1C1, AKR1C2, AKR1C3, AKR1C4, AKT3, ALDH2, ALDH3A1, ANAPC16, ANGPT1, ANGPTL1, ANKRD44, AOAH, APBB1IP, APOBEC3F, APOBEC3G, ARHGAP15, ARHGAP17, ARHGAP19, ARHGAP25, ARHGAP44, ARHGEF6, ARNT, ARRB1, ATG16L1, ATP10A, ATP12A, ATP2A3, ATP5ME, ATP6V0A4, ATP6V1E2, AXL, B4GALT4, BANK1, BFAR, BHMT2, BIN2, BMP4, BMPR1B, C2, C3, C3AR1, C3orf62, C6orf163, CA6, CABYR, CACNA1C, CACNA1D, CACNA2D3, CACNG4, CACNG6, CALCOCO1, CALCOCO2, CAPN13, CARD8, CASTOR2, CBLL2, CBR1, CCDC152, CCL20, CCNJL, CCR2, CD14, CD4, CD40, CD53, CD69, CD81, CD82, CDC14B, CDK14, CDK2, CDK5RAP2, CELF2, CELSR1, CEMIP, CENPS-CORT, CEP78, CFAP92, CISD1, CLCA4, CLDN1, CLDN10, CLIC2, CLIP4, CNGB1, CNN3, COA6, COL4A4, CORO2A, CPVL, CRACD, CREB3L4, CSF1, CTTNBP2, CX3CL1, CX3CR1, CXCL1, CXCL10, CXCL16, CXCL2, CXCL3, CXCL9, CYP1B1, CYP2A13, CYP2A6, CYP2A7, CYP4F11, CYP4F2, CYP4F3, CYP4F8, CYP4X1, CYRIA, CYSLTR1, DCAF12, DCAF5, DCLRE1B, DDHD1, DDRGK1, DEFB1, DEFB105B, DENND11, DGKI, DHX16, DHX35, DKK3, DMBT1, DMGDH, DNAJC14, DNER, DPF2, DPYD, DPYSL2, DRAM1, DTNA, DUSP1, DUSP28, EDARADD, EGF, EIF1AD, EIF4G3, ELMO1, ELMOD1, EML6, EMP3, ENPP2, EPB41L2, EPB41L3, EPHX3, ERAP1, ERP27, ESS2, ETV3, EVI2B, EXOSC7, F8, FAABTP, FAHD1, FAHD2A, FAM110C, FAM177B, FAM20B, FBXL7, FCGR3A, FCGR3B, FDX1, FGF12, FGL2, FMNL2, FMO3, FMO5, FMOD, FNIP2, FOLR1, FOS, FRMD4A, FXYD5, FYB1, FZD8, G6PD, GABRB2, GAD1, GADD45B, GALNT12, GALNT5, GCH1, GCLC, GCLM, GIMAP4, GIMAP7, GIT2, GLI2, GLIPR1, GLIPR2, GLRB, GLRX, GPAT3, GPR15, GPR65, GPX2, GRM1, GSR, GSTA4, GTF3C1, HCAR3, HGD, HLA-DPB1, HLA-DQA1, HLA-DQA2, HLA-DQB1, HLA-DQB2, HNMT, HS3ST1, HS6ST2, HSD17B11, HSD17B13, HTATIP2, HYAL4, IDS, IFIT5, IFITM1, IFITM2, IFITM3, IFT27, IGSF11, IL10RA, IL1B, IL2RG, IL4R, IL7R, IMPA2, INSL5, INSR, ITGA4, ITPR1, JUNB, KCNJ2, KIAA0319, KIAA1549, KIF2A, KLF6, KLHL8, KMO, KRABD4, LCP1, LCP2, LFNG, LMNB1, LOXHD1, LOXL4, LPIN1, LRP4, LRP8, LRRC8D, LRRK2, LTF, LY6D, LY86, LYAR, LYZ, MACIR, MAP1B, MAP2K1, MAP2K6, MAP3K20, MAP3K9, MATN2, MBTPS2, MCL1, MCTP1, ME1, MED12, MED6, MEF2C, MEP1A, MET, MGLL, MGRN1, MLPH, MLX, MOB3A, MPV17L, MR1, MS4A6A, MSMB, MSN, MUC12, MUC2, MUC5AC, MUCL1, MYD88, NAA20, NCKAP1L, NCOA7, NECTIN3, NFE2L1, NFKB1, NFKBIA, NFKBIZ, NME2, NOVA1, NOX1, NQO1, NRARP, NRCAM, NT5E, NUAK2, OCA2, OR2D2, OR2H1, OR2J2, OR2T6, OR5B21, OSGIN1, P2RY13, P2RY14, PAG1, PANX2, PAPSS2, PARVA, PCDH19, PCDH20, PDAP1, PDE8A, PDK4, PFN2, PHEX, PHKA2, PI3, PID1, PIGH, PIK3CG, PIR, PLAC8, PLAGL1, PLEK, PLEKHA2, PLEKHS1, PLIN2, PLK2, PLOD1, PLPP3, PLXDC2, PLXNC1, PNRC1, POLA2, POLE3, PPP1R15B, PPP1R16B, PRDX1, PRKAR2B, PRKX, PROM2, PSD3, PTEN, PTGER4, PTK2B, PTK6, PTPN3, PTPRC, PTPRE, PTPRN2, RAB29, RAB40A, RAB8A, RAG2, RAP1GAP, RASSF4, RASSF5, RBM24, RBPMS, RCBTB2, REPS2, RFTN1, RGS1, RGS7BP, RIMKLA, RIMS2, RNF130, RNF150, RNF175, RNF217, RNFT2, RPP25, RPS6KA2, RRAGC, RRBP1, S100A10, S100A14, SAMD15, SAMHD1, SCD, SCGB1A1, SCNN1G, SCRT2, SDC4, SDCBP2, SDE2, SEC14L1, SEC14L3, SEC16A, SELP, SELPLG, SEPTIN10, SEPTIN6, SERF2, SERPING1, SFRP2, SFXN3, SGK1, SH3BGRL, SH3D19, SH3KBP1, SKAP1, SKAP2, SLAMF7, SLC11A2, SLC13A2, SLC16A6, SLC1A2, SLC22A4, SLC28A3, SLC2A13, SLC31A2, SLC3A2, SLC41A1, SLC43A3, SLC44A2, SLC6A14, SLC6A20, SLC7A11, SLC8A1, SLCO4C1, SLITRK6, SLPI, SMARCA2, SNRPD2, SOD1, SOD2, SORCS1, SOX9, SP110, SPIN2B, SPINT2, SPOP, SPTBN2, SRRM3, ST3GAL1, ST8SIA1, STAT2, STING1, STK17B, STOX2, SULF1, SUPT3H, SYBU, SYNJ2, TACC1, TACR1, TALDO1, TCEA3, TENM2, TENM4, TESMIN, TFF1, TGFB1, THOP1, TIMP3, TJP2, TKT, TLR4, TLR5, TLR7, TMA7, TMC7, TMCC1, TMCO5A, TMEM45A, TMEM45B, TMOD2, TMPRSS11E, TMPRSS3, TNFAIP2, TNFSF13, TNIP3, TNNT3, TPD52L1, TPP1, TRAF3IP2, TRAF5, TRIB1, TRIM16, TRIM7, TRPV1, TSPAN13, TSPAN2, TSPAN5, TSPYL4, TTC9, TUB, TXNDC8, TXNRD1, TYROBP, UCHL1, UGT1A1, USE1, VEGFD, VSIG10, VSIG2, VWC2L, WIPF1, ZBTB7C, ZC3H12C, ZFP36, ZFP36L1, ZIK1, ZMAT2, ZNF134, ZNF230, ZNF416, ZNF518A, ZNF616, ZNF69, ZNF705B, ZSCAN31

Column: 13148_2023_1577_MOESM8_ESM.xlsx-Supplementary_Table_7-Unnamed_1
Caption: differentially expressed between COPD cases and healthy controls at FDR < 0.1 (Additional file **8**)  Additional file 8. Supplementary Table 7. List of Grim-mAA associated genes identified in COPD data set (GSE11906)
Genes (44): AHRR, ATP5ME, B4GALT4, CDK5RAP2, CLDN10, CLIC2, CLIP4, CYP1B1, CYP4F2, CYP4F3, DEFB1, DTNA, EPB41L3, FAM110C, FBXL7, GAD1, GLRX, GPX2, HCAR3, HTATIP2, IFT27, LCP2, LYZ, MATN2, MCL1, MEP1A, PLXNC1, PTK6, S100A10, SGK1, SKAP2, SLC31A2, SLC6A14, SLC8A1, SOD2, STOX2, TACC1, TENM4, TMEM45B, TNFSF13, TPP1, TRIM7, VSIG10, VSIG2
